Paper: PMC7434611
Gene lists read by software from the paper's tables and supplementary files (Rummagene). Names were converted to human gene symbols, whatever the organism studied; row order is not kept.

Column: MGG3-8-e1322.nxml--Gene_name
Caption: our results indicated no significant differences in terms of age, height, weight, BMI, and SpO**2**  Basic single nucleotide polymorphism (SNPs) informationHSPA1AEPAS1NOS3EGLN1VEGF
Genes (5): HSPA1A, VEGFA, NOS3, EPAS1, EGLN1
